Paper: PMC1570045
Gene lists read by software from the paper's tables and supplementary files (Rummagene). Names were converted to human gene symbols, whatever the organism studied; row order is not kept.

Column: ehp0114-001401.nxml--Unnamed_3
Caption: Synchronization of TR9-7 cells in G2 phase required plating cells with moderate p5**3**  p53-dependent gene induction by arsenite determined by Venn analysis (FDR not applied).aHSPA1ADLX2DUSP1FZD2HIP2UBE2CUBE2N
Genes (15): HBEGF HDAC9 HMOX1 HSPA1A HSPA6 ID1 ID2 ID3 INSIG1 MAFF MT1X MT2A SLC20A2 SLC30A1 SMAD6

Column: ehp0114-001401.nxml--Gene_symbol
Genes (7): DLX2 DUSP1 FZD2 HSPA1A UBE2C UBE2K UBE2N
